Paper: PMC10287625
Gene lists read by software from the paper's tables and supplementary files (Rummagene). Names were converted to human gene symbols, whatever the organism studied; row order is not kept.

Column: 41597_2023_2295_MOESM3_ESM.xlsx-Sheet1-Table_S4_differentially_expressed_mRNA
Caption: < 0.05. Finally, there were 331 DEGs of mRNA (Fig. 6a and Supplementary Table **4**)  Table S4
Genes (308): TRIB3, SENP8, TSPAN15, CAPN10, CACHD1, PPP1R36, EFEMP1, FUT7, COPZ2, PSENEN, PCYOX1L, OGFOD2, CCDC144A, PLEK2, HIC2, NBPF19, FOXJ1, BMAL2, PARM1, EML5, ZC3H12C, ICOS, TMEM63A, PFN2, DNAJC24, PLPP5, TMEM120A, ZNF700, CENATAC, USP21, NOX4, CNTNAP2, SLC31A2, APOB, AGER, CASP5, NCR3LG1, SERPINB10, KIR2DS4, ZNF684, COG1, PPM1J, ZNF408, GYPB, PTGER2, GALNT3, ATP10D, LTB4R, ASB9, ARSG, TMEM68, BMP4, IDO1, MARCHF5, HDHD3, FKBP2, HPGD, LILRA6, GPA33, GULP1, KLHDC8A, TIRAP, ANKDD1B, DNA2, ZNF576, SLC35H1, NTAQ1, TBCCD1, GRIP1, MILR1, GOLGA6D, ERO1B, SIAE, PKLR, FAM110B, ZNF414, GATA6, C5orf24, SLC2A13, XXYLT1, FAM78A, NWD2, TMEM116, TRIM34, NCR3, TEFM, RWDD2A, ZNF165, AR, PPP1R3E, SLCO3A1, NOL6, XCL2, RUNDC3A, KCNJ2, CNR2, PEX16, POSTN, GATA4, C8orf82, SNCAIP, ITGB3BP, TOE1, FTSJ1, TNFRSF25, CACNG8, TBCE, IL12RB1, ABHD16A, PHLPP1, TLR1, DOC2B, TOM1L1, SLC25A33, PRIM2, NDUFB6, TCTN3, PPP2R3A, ZSWIM9, QSOX2, AFG2B, CEACAM3, HEY2, PTTG1, GOLGA6L7, ZBTB48, FANCM, CSF2RB, MARS2, SGCD, ST20-MTHFS, S100P, CCNH, GOLGA6L6, SPMIP4, GCNT2, SLC25A42, MBLAC1, AIG1, BST1, CMTM5, TUBA8, ADGRG5, IFT172, AKR7A2, PSPN, RNF208, CDPF1, WDR45, FGF1, PHLDB3, RASL11A, MAPK13, SUV39H1, DNAJC30, PLAGL1, FABP3, TEPSIN, PHTF2, HPCAL4, DIPK1A, TNFSF13, CCDC122, COPS7B, LRFN3, WDSUB1, GOLGA6L1, ACKR5, PLCXD3, MYO19, C2orf76, ABTB3, ZNF19, SLC9A9, NTN4, PHYH, COL10A1, PTGS2, SLC35E3, MYH14, SPP1, ARHGAP22, HSBP1L1, ADGRL2, DHRS11, CCNB3, IQCJ-SCHIP1, C1S, BORCS8, USP18, CABP5, DERL2, ZNF221, CACNB1, CRTAC1, KLHL3, NDUFAF7, PTGDS, FLG, SLC9A6, HEXIM2, MINPP1, MEX3D, FERMT2, LRIG1, LIME1, DUSP10, ARHGEF33, LYRM9, ZNF696, WRAP53, TECTA, IKBIP, KLHL25, SLC8A3, TLCD4-RWDD3, IGFBP2, VPS25, LEMD2, CROT, SNX7, ELOVL6, TMEM255B, POMT1, LTBP2, NUDT12, THADA, USHBP1, COL6A3, IL1RAP, TEN1, RFNG, HDDC3, RFX3, STXBP4, SLC25A4, TIGD3, DIABLO, NOL3, GVQW3, NPNT, KATNB1, TM7SF2, LARGE1, FAM53A, PACSIN1, CCDC125, SELENOM, CFAP46, ZNF543, ZNF727, SAMD10, ZNF195, CLDN4, SCN1B, TP53I3, SOX17, MTFP1, FADS3, MUC17, SDC2, SLC35B1, LMTK1, ZNF594, MGAT3, DOK6, RASGEF1A, CACNA2D1, ZNF23, DEGS1, CA3, H2BC26, CXCL9, CCM2L, ATOH8, RABGEF1, RNASE2, PKHD1L1, KGD4, KCTD2, ALG9, EEF1E1, ASXL3, CDKN3, MTHFD2L, ZNF74, FCSK, ATP5MC1, BEND5, TMEM115, FAM228B, DIPK2B, SPINK5, RIC3, CSRP2, CFP, ARHGAP21, KDM8, ITGA3, STAB2, SPSB3, COL1A1, CDK5RAP3, CHID1, CLEC4E, RRP9, ANTKMT, PGLYRP1
